Paper: PMC3087321
Gene lists read by software from the paper's tables and supplementary files (Rummagene). Names were converted to human gene symbols, whatever the organism studied; row order is not kept.

Column: 1471-2407-10-411-S1.DOC-0-Gene_Name
Caption: was performed according to the manufacturer's instructions in order to measure SLUG expression in MCF-**1**  Additional file 1Table 1: List of primers used for RT-PCR. This file contains sequence of primers used for polymerase chain reactions  Click here for file
Genes (10): GLI2, HMGA2, ST14, FOXC2, WNT5B, KLK7, SNAI2, NANOG, NOTCH3, ETV5

Column: 1471-2407-10-411.nxml--Gene_Symbol
Caption: with a p value of ≤ 0.05, Shipitsin et al observed differential expression of **1**  EMT-associated genes overexpressed in CD44+/CD24- cells compared to CD44-/CD24+ cellsAKT3BDNFCDH2CTGFDAB2FGFR1FYNHMGA2IL8ILKITF2/TCF4JAG1JAK2MAP4K4MMP-2NR2F1/COUP-TF1PeriostinPIK3R1PRKC alphaS100A4SMAD3SMAD7SMURF2SNAI2/SLUGSPARCTGFβ1TGFβ2TWIST2Wnt5AWnt5BZEB-1/TCF8ZEB-2/ZFHX1B
Genes (21): MAP4K4, JAK2, FYN, FGFR1, AKT3, SMURF2, CXCL8, HMGA2, TWIST2, SMAD3, CDH2, JAG1, BDNF, MMP2, PIK3R1, CCN2, DAB2, S100A4, ILK, SPARC, SMAD7

Column: 1471-2407-10-411-S2.XLS-Sheet1-Gene_Symbol
Caption: To determine the differential gene expression pattern in CD44+/CD**2**  Additional file 2Table 2: List of genes differentially expressed in CD44+/CD24- and CD44-/CD24+ subpopulation of MCF-10A cells. This files contains list of genes that showed statistically significant difference in expression (p < 0.001, ≥ 2-fold change) between CD44+/CD24- and CD44-/CD24+ cells. Fold change in negative value corresponds to genes expressed at higher levels in CD44+/CD24- cells and in positive values corresponds to genes expressed at higher levels in CD44-/CD24+ cells  Click here for file
Genes (1680): TPST1, HACD2, PAG1, CABYR, STAMBPL1, B4GALNT1, CMIP, MYO1D, SRPX, B3GLCT, RFC2, LIAS, MRPS25, RCC2, LAMA4, FBXL16, S1PR3, EBNA1BP2, PTX3, IRS2, COTL1, PLD5, MAPK13, FYB1, TSHZ1, RHOB, CEBPZ, GORAB, C1orf116, NME7, BIRC3, KLHL7, HSPA4L, MAP1B, LIMK2, PKIB, FAR2, PTAR1, SYNC, ECE1, STAT2, ADM, SH3BP5, SH3BP4, ELMO3, DDX5, SMAD7, HBEGF, RCOR3, DOCK1, CD99L2, LRRC1, PGRMC2, HSPA13, SSH3, MAP7, EHD2, RRAGB, LOX, ZC3H8, TRAK2, FOS, ZEB2, GALNT1, CYLD, PADI2, MTHFD2L, GCH1, PAK6, AKR1C1, LAD1, ZEB1, CD109, DLG3, CENPW, ELOVL4, RIPK4, SCRIB, NNMT, POLR3GL, LTBP3, MFGE8, TP63, OMD, DBT, B4GALT4, SERPINA1, P3H2, DCUN1D3, CYC1, SPRED1, OAS3, PURB, MBP, PLPP1, SMPDL3A, UGGT2, HERC6, RBMS3, SEC11C, CLIP2, IFI44L, LRATD2, TPM4, ATP10D, PLS1, ADGRE2, CNTLN, HIVEP3, BZW2, CDK5RAP2, KCNMA1, EPS8L1, IFI27L2, YIPF3, PRR5, ITGB8, ASH1L, MAOA, NOXO1, FASTKD4, GFM1, ENC1, WWTR1, KCTD15, UBASH3B, PAFAH1B3, PANX1, AHCY, ORAI2, EPB41L4A, ANKS1A, ATP5MC1, BACH1, LEMD1, EGR1, FOSL1, GPC6, ARHGEF28, TTC7A, VEZF1, GPR37, EXOSC7, NR2F2, KLHDC4, TACSTD2, HMGCL, GATA6, PKD2, PXYLP1, BOLA3, GOSR2, MRPS33, SERINC2, PLA2R1, ESX1, HSPB8, MRPS30, AP1M1, UGDH, RALBP1, KANK4, SCARB1, GLG1, TIGD2, ACAA1, SEC24D, MRC2, CELSR3, DUS4L, TSPAN5, IDH3A, RAPH1, SCAND1, GPRASP2, SRGAP2, PTK2B, CD59, KLK7, DNAJC12, SH3YL1, NEDD4L, WIPF1, TWIST2, MYCBP, STAP2, OTUB2, P3H4, CERK, CITED2, EAF2, HS3ST3B1, ID2, PLSCR4, APPL2, ABHD11, GAREM1, CLU, ZNF32, CUL7, HMGCR, PIK3R3, SLC39A8, TMEM39A, PKP2, FLRT3, MICALL1, KBTBD2, GSTT2, SERINC1, CAMK2D, UCHL5, NUB1, LMO7, SYT1, COBL, L2HGDH, ESYT2, ITGA10, HPSE, KANK2, TMEM245, RGS5, TFAP2C, GLT8D2, RECK, CLDN7, SLC44A3, MCM7, PRSS12, SUN1, LAMB3, SNCA, RAPGEF2, FUT8, HMGCS1, LXN, LAMB1, INHBB, SIX4, HSD17B2, CLTB, PARP12, ABHD2, TCEAL1, GEM, TRIM52, TMCO4, ZNF84, LTBP1, GALNT7, TNFRSF21, TRPC1, ELK3, USP54, RAI1, MALL, NT5E, POLR2F, PISD, COL7A1, COL6A3, ZNF575, SYNGR2, TSHZ2, ZSCAN26, MELTF, NME5, DST, ALG14, SNAI2, DEFB1, TAF9B, CD163L1, PCBP2, PAQR5, MLLT11, TXNL4B, ALOX5AP, BMPR1B, GPR137B, CACNA2D3, BLMH, EPG5, SH3RF2, PTPN3, SPTBN2, UNC5B, EPB41L5, CNRIP1, ZNF606, KCTD14, DUSP10, GLIPR2, YPEL5, MAFB, PROSER2, KRT14, COL1A1, TMEM71, FLVCR2, MYORG, ACTR3B, EXPH5, TFPI, EPS8L2, DEGS1, WNT5A, PLLP, PSCA, MAF, RBCK1, MIA, GOLGA8B, GCSH, INSIG2, SLC44A5, SHPRH, NR2F1, SLC25A21, ZDHHC17, PAPSS2, TMEM33, GPR161, PNMA1, DZIP1, IFNGR2, LRIG2, AP1S3, PRSS16, SLC12A4, TMEM37, STXBP1, SVIL, TMEM54, PLOD2, PCNX4, FKBP4, FERMT1, C10orf90, ATP8B2, BHLHE41, SLC6A6, NMU, TPM1, A2ML1, ITPR1, GLT8D1, EPHB6, LGALS8, PEX1, TOX, MACROH2A1, PRAF2, CBR3, DUSP1, CREB3, MMD, ABCC3, ST6GAL1, NLRC5, FOXD1, C12orf57, POLR3K, CTSB, LPIN1, TNFRSF10A, PPCDC, RCBTB2, PHC1, MAP4K3, KRT5, ELF3, C3, ERCC1, ST3GAL6, NFKBIB, ARRDC2, SH3RF3, APLP1, SYNJ2, ABRACL, DNASE1L1, COASY, SLITRK4, CLDN12, HOXB2, KCNS3, ACTG2, KANK1, TLR4, ZNF226, VAMP4, ZBTB16, NEXN, STAT3, COL12A1, ZNF593, AKAP12, TASP1, FBXO32, ASNS, TBC1D16, MICAL1, RGS2, KCTD1, FUCA1, SYTL2, WWC1, PCYOX1, ASAP3, NOP16, IGSF9, ITGA2, EIF3B, GSTO2, NUAK1, IFIH1, F11R, PPIF, ALDH3B1, GBP1, CNDP2, ZNF222, PMAIP1, HCFC1R1, NAV1, GARRE1, PTGS1, PORCN, RAB26, PM20D2, SERPINI1, SNAPC1, CCDC80, GPSM1, PLXND1, NRBP2, ADGRG1, SYDE1, MR1, UCHL3, MDH2, PDLIM7, UTP14A, NOL4L, TPM2, DOCK8, SPINT2, SLC35G2, COQ8A, GLRX, MB, CLMN, RASSF8, GNG11, SLITRK6, LMAN1, BNC1, MPP7, ARFGAP1, AZGP1, SLC25A37, DNAJC18, ABHD6, ASAP1, CDH13, RNASE4, SYNE3, GPR155, SSH1, BMAL2, GRHL1, ADA, PATJ, VMP1, IGFBP3, CDC50B, CDKN2C, LANCL2, IRAK2, MARCHF1, TCEAL8, MTREX, NHSL1, SESN3, SLC18B1, ADGRF1, KLF12, GPD1L, STX2, MARCKS, ECM2, BDH1, P3H1, COQ3, COL4A1, OSTM1, PHB1, DDR1, KLHDC1, SLC22A1, FYN, PPP1R16B, POLD2, CLDN1, SEC31A, ITGA6, IFI44, HSD17B11, POGLUT2, TUT7, ENY2, NUDT15, FUT3, NUDT4, DTX4, NFKBIZ, ITGA3, EMP1, CCNL2, AQP3, KRT15, SCPEP1, PLPP3, KLK10, CAVIN2, SHMT1, C9orf85, H2BC12L, TAP1, GLYATL2, KIRREL1, PHTF1, CHDH, TRIM50, SULF1, THNSL1, RARRES1, IPO4, SERTAD4, JAG2, SLC20A1, PCDH9, DPH3, DAP, SEC23B, SLC39A4, PTPRS, NREP, DNAJC7, ACBD3, MYADM, NHSL3, LAMA3, LGR4, TIMM13, DFFA, AGTPBP1, PRDM1, VIM, COX7A1, GNAI2, UVRAG, CBX6, ADK, FLOT1, AOX1, SNX25, DCAF4, SPAG1, SLPI, SOD2, EFEMP2, IGFBP6, GFOD1, C1S, SLC38A6, CAMK1D, NBL1, PGM3, ARMC10, FMC1, GSN, MAP2, ARID3A, NRP2, ARHGAP23, PDE1C, EID1, TBC1D19, GMDS, WNT5B, COL8A1, PITX1, RDH13, WLS, FHL2, SLC16A4, AXL, MGAT2, SPSB1, OVOL2, TMEM40, RPS6KA2, VEGFA, PEX2, EML1, ROR1, ATP11A, STX3, OSBP2, SLITRK5, PBXIP1, ARAP2, ZCCHC24, ADSS1, TNFRSF10D, ITGB1, CHMP4C, SLC8B1, CXCL2, HIBADH, GUCY1B1, SLC3A2, SLC37A1, BEND6, FGF13, MORF4L2, KIAA1671, KLK5, CASP6, KIF21A, ARHGAP22, HSDL1, HDGFL3, PDE4B, ALPP, CCDC50, BTN3A3, NDRG1, RIN3, ECI2, SPR, DNAJB4, SCNN1G, SH3GLB2, TICAM2, PXDN, GJB3, PLA2G15, EIF2B5, CSGALNACT2, GRHL2, CTBP2, MMP28, NAGK, MINPP1, SMPDL3B, ANKRD28, GALNT10, IRS1, ARL3, OLFML3, BIN1, EBPL, MPDZ, GSDME, CDC42BPA, DUSP14, STON2, ST6GALNAC5, SELENOM, FZD3, SLC26A2, JAG1, LRRC8C, RRAS, GNG12, CCN1, ZNF600, S100A8, ATM, KITLG, HS3ST1, H1-2, DSEL, NPY1R, FNDC3B, TACC2, PRICKLE2, CTSS, IFNAR1, IL18, AGPAT1, TMEM171, SEMA3C, ADGRG6, ASPH, BBS4, CRABP2, SPATS2, JPH1, PERP, SNN, PAPPA, ITGB5, ADAP1, TEAD1, IRX5, PRTFDC1, MMP7, CAMK2N1, METRN, CDH1, GALNT6, IGFBP4, LIMS1, LEPR, TMEM97, KLHL5, VEGFC, COPB2, NT5C3A, SFXN3, MCM4, TRIM14, SERPINE2, SMARCA1, ADTRP, EPHX4, GPM6B, MAGED2, ZNF516, INSR, PTBP3, HMGA2, SGK1, RTL8C, PLD1, SULT1E1, PTGR2, SPOCK1, LRRC8E, EPPK1, DCN, H2BC5, TRAM2, PLEKHH1, COL1A2, PHACTR2, LAPTM5, ITFG2, SFXN4, NPAS2, RUNX2, ZNF655, PRRG4, DCBLD2, CDC14B, ANXA8, NPM3, GPR157, IL11RA, ITSN1, POLR2H, BTG1, SVEP1, EPHA5, TCF4, MAPRE2, ING3, ALDH3A2, SRR, RGS4, RAB31, TNKS, SEC23A, PLEKHF2, PTGFRN, FASN, SPRY2, SRD5A1, HIP1, HGSNAT, MDFIC, FAM13A, TNFAIP2, SAMSN1, BCL2L1, DIXDC1, SPRED2, ANKH, SCNN1B, EPHA4, MAP3K9, IPO9, FLNA, MCAM, NUP210, ATP1B1, CCNA1, GABARAPL1, DOCK2, CLDN8, CDKN1C, RGS17, LITAF, IFI6, DNM1L, LYPD3, ANK3, IGF2R, YIPF5, DSC3, PGBD1, TRAP1, EPB41L1, ST8SIA4, ZNF136, PRKX, GDA, PER2, TGM1, WDR45, REPS2, COL4A4, EIF5A2, NANOS1, UBE2I, GGCT, MAP4K4, TFCP2L1, AP1S2, NUCB2, DENND2D, STRIP2, ALDH5A1, NID1, GKAP1, KDELR3, FADS3, SIDT2, GLIPR1, MRPS12, RAB3IP, CHD7, TTLL1, PSAT1, CHCHD10, DYNLT3, GADD45A, SLF2, CHST12, TNPO1, CPVL, SQOR, SULT1B1, SERPINA3, SQSTM1, PROS1, SCARA3, CD24, MN1, MYO1B, CDH2, CALCOCO1, GOT1, ATP5MC3, ANKRD39, CCDC6, RAB8B, CHIC2, HEG1, SAPCD2, ZNF512, H2AC6, KRT7, SFRP1, ECHDC3, PCGF5, TDRKH, RHBDL2, ABCC2, LHFPL6, LRPPRC, CASP4, PCOLCE2, SATB1, UBE2D4, KSR1, TGFB2, XK, LSM5, PNPO, RBM33, IRF9, CNIH4, DSG2, IKBIP, ARMCX1, SLC12A8, MTURN, TCEAL3, FRAT2, NRP1, PHLDB2, S100A14, EXTL2, POLR3G, CDH3, SCNN1A, NLE1, FH, ZNF706, CYRIA, PTPRF, HLA-A, LAMC2, SEC62, PIP4P2, STIM2, COL4A2, GRB10, FRMD4B, LRRC49, SMURF2, FKBP1A, TCEAL9, KLF3, BCL2L11, SGSH, UPP1, NBEA, FZD5, OPN1SW, DHTKD1, NXPE3, SEC22B, MCCC2, GNS, TASOR, RABAC1, STYXL1, SLC9D1, ABCA12, PA2G4, CYP4V2, MARS2, NDE1, SLC29A1, FZD2, KLC3, MCM6, PDZK1IP1, USP11, RPS6KC1, IMMP2L, MYL9, NSG1, TRIO, TGFBR3, ABI3BP, ACTA2, ZNF41, CIBAR1, CBLB, IRF6, ZBTB1, RNF144B, OLAH, LNPK, ANTXR2, SMIM3, COPZ2, IMPDH1, LMCD1, AMMECR1, SKI, SFN, CARD10, LUM, TRIOBP, PECR, FAM8A1, GCA, PPP1R14C, FHOD3, TGFB1, PSIP1, PGM2, CCND1, DUSP6, F12, KLK8, RPA3, P4HA3, DLC1, FSTL1, MSRB2, SACK1F, GSTA4, AGFG2, HLTF, PTGFR, RGL1, P4HA1, QKI, CYP4X1, PRXL2A, SLC6A13, MRRF, AKAP1, CA12, PYGL, DARS2, TGM2, PLEKHG4, PDE4D, CYP39A1, FXYD3, S100P, NEGR1, ST14, PTPDC1, LYSMD2, RTN4IP1, CD151, HRH1, SLC27A2, NQO1, ZNF420, H2BC21, ITGA4, MYLK, MFAP3L, NFAT5, CORO1A, TRAF5, PPP2R2C, CAPRIN2, DIAPH1, COL4A5, GDI1, RAB25, CBLC, PSME2, GPRC5A, KAT2B, SPOCD1, NAV3, RAB11FIP1, CGN, IDH2, TFAP2A, IGF2, KRT6B, SERPINE1, KCNJ2, CELSR2, TCEA2, NFIB, ATP2B1, STARD10, CTSV, MAP2K3, PLPP5, CXCL8, DMKN, PNPT1, ABI2, DIO2, G6PD, ITGB2, NRIP1, KRT17, C1QBP, RBMS1, SPTBN1, BBS9, POPDC1, FHIP2A, GCHFR, LRRC27, CREM, PTER, NHERF1, HADH, DSG3, PRKD1, JAK2, PRKRA, EPS15L1, PSAP, VKORC1, LAMC1, NISCH, TROAP, TNS2, ZDHHC23, NCOA7, STK38L, CHN1, CLIC4, AP1M2, GCDH, CCL20, BCL11B, IL17D, C1GALT1C1, UNC93B1, ANGPTL4, PROM2, EPCAM, CRB3, SCARB2, IDS, SYDE2, HOXC13, SBF2, CST3, PHF21A, GPR85, BCOR, AIMP2, MIPEP, CDS1, TUBA1A, KDR, DPYSL3, LARP6, LSR, GALC, RCAN2, TMEM45A, KATNAL1, RPF2, BCL11A, SLC2A13, STRBP, PIK3R1, SLC26A11, TRMT6, CPE, GNG2, KLF7, CCDC88A, KCNT2, RHOD, CEP170, SCG5, SYTL4, FBLN1, EPHX1, ETV6, DKK2, PSMB9, APOBEC3B, SCEL, PRKAB2, ANKEF1, SLC7A5, EHD4, ARHGEF5, SHISA2, PCSK6, SLC1A1, SORD, TPD52, DLAT, POLR1G, SLC25A13, KRTCAP3, MYO5B, EPSTI1, CCN2, INSIG1, PPP1R3C, HAS2, ARNT, RASEF, KCNK5, AREG, MRPS17, DUS3L, ENO2, ADAMTS1, ACVR2A, WDR4, TNC, SULF2, CYP27B1, TRAM1, E2F2, PLPP2, HACD1, SH3BGRL3, OGDH, S100A4, CHST15, NOLC1, AFG3L2, SPATA20, ZNF585A, ARL14, COL17A1, AVPI1, KIAA1217, SHC1, PLXNA2, SKIL, ESRP1, PCBD2, CABLES1, SOWAHC, GLUL, PDLIM1, MAGED1, MAP1LC3B, LRP1, PRICKLE1, PCDH7, COL5A2, RUVBL1, HPCAL1, SMAD3, ECI1, BRI3BP, LRP12, FAT4, LIPG, MTMR11, VTCN1, TBC1D32, ABCC4, ZFHX3, DPY19L3, SLC12A6, TNFRSF11A, PLA2G4A, PCLO, NIPAL1, ANKRD36B, FRK, FPR1, MRTO4, ARF4, MARVELD2, VCAN, RRP9, TAP2, TNFRSF1A, DHRS9, HPGD, PLOD1, BRCC3, AVIL, CHST7, BNIP3L, SLC20A2, MYEF2, ELAVL2, HIPK2, CALCOCO2, EFHC1, EGFR, FBXL5, TXNRD1, GPNMB, GUCY1A1, ZNF804A, SHTN1, ICA1, ALDH1A3, AKR1C3, TGFB1I1, EMP3, AKTIP, SMPD1, STX1A, MAL2, DNMBP, PCDH18, ANTXR1, PYROXD2, PPARD, MCF2, CA13, PDSS1, ATP7A, ILK, TGOLN2, SGCB, TSPAN7, KIAA0040, TRIM29, CALU, SPATA6, DAB2, RRS1, ZNF329, PTPRG, SUCO, ADAM12, KCNJ15, COL3A1, EPB41L2, FAM171B, VAV3, CPD, RAB29, ZNF165, CA2, MOCOS, GRIK2, WBP1, KRT16, KLHL29, CARMIL1, CARD8, CUL4B, ERBB3, CDKL3, SDC1, EFNA1, WDR54, TTF2, DENND5A, DAB2IP, RLN2, HES7, OGG1, PIM3, HS6ST2, PCBD1, CYSTM1, EPC2, ZSCAN16, AK2, BCCIP, TBC1D4, SLC43A3, PHLDA1, CEP126, ATOH8, PRSS23, SYT11, MGP, ACVR1, PRKAG2, LYST, ORMDL1, CMTM4, PIK3C2B, DPT, SDCBP2, GDPD3, HSD11B1, EXOSC5, APPBP2, PGAP1, DCLK1, NOL3, SLC19A2, NMT2, FGFR1, VPS37B, SEMA4D, ACTR5, KIF9, SPARC, TSEN54, HNMT, TAOK2, INAVA, TRIM13, PIERCE1, C1RL, NOTCH1, TUBB6, ITGAV, LY6E, CCDC68, CPA4, PTPN2, ENPP2, PHC2, RASSF5, PARP3, COP1, CLN6, SAMD9L, PRRX1, PROCR, NECTIN3, CCPG1, UHRF2, MIMS1, IL6ST, GAS1, ENOSF1, SLC35D1, BOP1, UBE2L6, PGBD3, MRPL21, SCD5, DCXR, KDF1, CHCHD4, ECM1, BMP1, MTFR1L, RTKN, CTSO, GNB5, ZNF552, SMIM29, DUSP16, IL33R, ARRDC1, H2BC9, HYCC1, H4C14, ETV5, IGF1R, IQCE, LPIN2, SYT8, ELOVL7, ARFGAP3, SOX9, RBM28, ICAM3, DSP, LYN, MUC1, PON3, TIMP3, VDR, A1BG, OTUD3, PHF10, STC2, RBBP8, ZNF70, CA8, ITGB6, DUSP5, UBAC1, CELSR1, FZD7, NPM1, CDON, CFH, PLAT, ASB1, ACY1, CDH10, EHF, TUBG2, POSTN, TIMP1, ANGPT1, PTGER4, ABLIM1, MXRA7, MID1, PDCD6, ITPK1, MCL1, LURAP1L, JUP, PBX1, INHBA, ORMDL3, ATP6V1A, SNTB2, PRKCA, C18orf54, TNNI2, MYC, MLPH, JADE1, VAMP8, TTC7B, FOXN3, SNX21, DCTPP1, RPL37, CAMK2G, PDK4, LIFR, DNPH1, ZFP36L2, SPRY1, AKT3, ASS1, RALA, FKBP7, BICD1, DKC1, GCLC, RAB17, SMOX, PMP22, MPZL2, SCD, FBN1, FERMT2, ELL3, AHI1, NUCB1, CTSC, PPTC7, TMTC1, DSC2, SH2D3A, BUD23, RASSF4, BEX3, TSPAN4, DAPP1, MYO19, NOC2L, CSTA, UNG, EIF1AX, SORBS2, PIP4K2C, RAB30, SLC17A5, SPATA7, GJA1, CALCRL, KRT9, BID, DOCK4, PLSCR1, SNRNP25, F2RL1, CD9, TPD52L1, PIERCE2, FOSL2, TIMP2, ADGRG2, ZNF25, IGFBP7, MSRB3, PTPN22, KDELR2, GOLT1B, TRIB3, ADAMTS6, CALHM2, COL6A1, SLC7A11, CYBRD1, LCP1, B3GNT3, GADD45B, RCC1, GPAM, MYO5C, C6orf52, RERG, PTPRM, TBC1D8, RNF24, EDEM1, EDN1, ADAM19, KRT8, AMIGO2, RHOF, ABCA6, L3HYPDH, ANKRD37, CTSH, FN1, DHRS1, PKP3, ANXA6, MBOAT1, KLRC3, REL, PIK3C2G, SSX2IP, S100PBP, RAB24, MXD4, ZNF697, ADORA2B, NET1, GCNT2, GJB5, DLD, MAP3K1, HES4, TTC3, FRMD3, TNFAIP8, CDK6, GPR160, THAP2, SLC25A30, LTBP2, TRIB2, BDNF, F8, NAV2, B3GNT6, NCOA3, SCCPDH, FOXQ1, EFEMP1, SLIT2, TAGLN, PTGR1, HTRA1, MMP2, BMP2, BBOF1, PKIA, SLC6A15, ABCC1, C6orf89, CDKL5, MATCAP2, ALDH3A1, S100A2, MREG, VAMP1, VWA8, CTSD, PDGFRL, COMTD1, HSPB1, TCN1, ESRP2, KCTD6, PRCP, EPN3, STC1, CYP1B1, TACC1, MTCL1, DGLUCY, CLCA2, BAG1, TENT5B, ITGA5, SELENOP, TEX9, SELENBP1, TNFAIP6, CNNM4, GPR87, PNLIPRP3, COG6, LIX1L, KRT18, CAT, SH3BGRL, PLCD1, ANXA3, SLC7A2, BAIAP2L1, AACS, MCAT, RBPJ, MARCKSL1, SIGIRR, ZXDB, TRAF4, ADRB2, PDS5B, H2AC18, PXK
